Paper: PMC10081428
Gene lists read by software from the paper's tables and supplementary files (Rummagene). Names were converted to human gene symbols, whatever the organism studied; row order is not kept.

Column: media-2.xlsx-Table_S3-Supplementary_Table_3_Results_of_the_TWAS_from_multi-tissue_approach_using_FUSION
Caption: associations was determined using a per-tissue Bonferroni correction (Avg num tests = 6770; see **Supplementary Table 1**)
Genes (65): ABHD17C, ABO, ACAD10, ALDH2, ANO1, ANXA3, ARHGAP1, ATXN2, BRAP, C19orf38, CALHM3, CARF, CDH13, CDK6, CDKN2A, CDKN2B, CENPQ, CUX2, CYP4V2, DCHS2, DENND5A, DRC3, EDEM2, ERGIC3, F11, FAM117B, FES, FOXF2, HECTD4, ICA1L, LRCH1, MAPKAPK5, MEF2D, MMP3, NAA25, NBEAL1, NTN5, PEX13, PLRG1, PMF1, POM121C, PROCR, PTK2, RASIP1, RNF43, RPH3A, SCRN2, SEMA4A, SEMA4D, SH3PXD2A, SLC25A44, SLC2A6, SLC44A2, SMARCA4, SNAPC4, SREBF1, SRFBP1, TIMM29, TOM1L2, TRPC4AP, TSPOAP1, UBE2G1, VPS36, ZCCHC14, ZZEF1

Column: media-2.xlsx-Table_S4-Supplementary_Table_4_Results_of_the_spTWAS_from_multi-tissue_approach_using_FUSION
Caption: associations was determined using a per-tissue Bonferroni correction (Avg num tests = 6770; see **Supplementary Table 1**)
Genes (64): ABO, ACAD10, ADAMTSL2, ALDH2, AP1M2, ARMS2, ATXN2, C6orf62, CABCOCO1, CARF, CARM1, CDKN1A, CENPQ, CEP192, COL4A1, COPZ1, CPNE1, CYP20A1, CYP4V2, DDB2, DENND3, DNM2, EIF6, ERP29, F11, FES, FURIN, GGT7, HARS1, HECTD4, HSD17B12, ICA1L, ILF3, ITGAE, KRIT1, LDLR, MAPKAPK5, MMP24OS, MMUT, MYH7B, NCBP3, NME7, PEX1, PLEKHA1, PMF1, PROCR, QTRT1, RAD51C, RAI1, SARDH, SH2B3, SLC22A7, SLC25A44, SLC44A2, SMARCA4, SMG5, SPAG4, TLE5, TMEM116, TOM1L2, TRPC4AP, TSPOAP1, UBXN11, YIPF2

Column: media-2.xlsx-Table_S6-Supplementary_Table_6_Results_of_the_PWAS_using_FUSION
Caption: associations was determined using a per-tissue Bonferroni correction (Avg num tests = 6770; see **Supplementary Table 1**)
Genes (6): ABO, ENGASE, F11, MMP12, PTPN11, SH3BGRL3

Column: media-2.xlsx-Table_S6-Unnamed_1
Caption: associations was determined using a per-tissue Bonferroni correction (Avg num tests = 6770; see **Supplementary Table 1**)
Genes (5): ENGASE, F11, ID1, MMP12, SH3BGRL3

Column: nihpp-2023.03.30.23287918v1.nxml--Symbol
Caption: probability (PIP) > 0.8, which we denote as putative causal genes for IS (see **Table 1**)  Putative causal genes/splicing site/proteins from TWAS/spTWAS/PWAS (PIP > 0.8)PLRG1RP11-380D23.1FOXF2CDKN2AANO1MAPKAPK5-AS1F11MMP12ENGASE
Genes (7): ANO1, CDKN2A, ENGASE, F11, FOXF2, MMP12, PLRG1
